Paper: PMC6221350
Source: Rummagene, which extracts columns of genes from supplementary tables. Genes are given as human symbols even where the study used another organism, and not in the table's order.

Column: pone.0207062.s003.xlsx-Table3-Unnamed_1; pone.0207062.s003.xlsx-Table3_2-Unnamed_1
Caption: Codon usage, summarized in **S3 Table**  Codon usage in twelve protein-coding mitochondrial genes of Coniothyrium glycines.(XLSX)  Click here for additional data file
Genes (12): ATM, CAT, GAA, GCA, GCG, GGCT, GLS, GLYAT, GUCY2C, MPG, QPCT, TGM2
